Paper: PMC8406749
Gene lists read by software from the paper's tables and supplementary files (Rummagene). Names were converted to human gene symbols, whatever the organism studied; row order is not kept.

Column: DataSheet1.docx-1-Category; DataSheet1.docx-1-Count; DataSheet1.docx-2-Genes
Caption: Click here for additional data file
Genes (12): ASPN, CDH2, COL14A1, COL15A1, COL1A1, COL1A2, COL3A1, CTSK, MMP1, MMP7, POSTN, SPP1

Column: fmolb-08-711239.nxml--Gene
Caption: genes because they were shared by the green and brown modules (Figure 4A and **Table 4**)  Key genes in the training groupMMP7MMP1ASPNSFRP2SPP1COL14A1COL1A1IL13RA2COL3A1POSTNCDH3THY1SULF1CCDC80FNDC1SFRP4LRRC17FAPVCAM1CLDN1CXCL14PSD3DIO2HMCN1COL15A1SERPIND1CFHSYNPO2COL1A2GEMMS4A2CDH2OGNMXRA5COMPEPHA3COL17A1SLNSYTL2LTBP1CTSKCPA3BCHEFAM83DIGF1PTPRBCDH13FAM107ALRRC32AFF3PAPSS2CA4GRASPACVRL1HIF3ANPR1SMAD6P2RY1SLCO2A1ID1ZBTB16FASNPLLPINMTCRTAC1FMO5GPX3BTNL9VIPR1TMEM100SLC6A4FCN3
Genes (13): ASPN, CDH2, COL14A1, COL15A1, COL1A1, COL1A2, COL3A1, CTSK, GAPDH, MMP1, MMP7, POSTN, SPP1

Column: fmolb-08-711239.nxml--DEGs
Genes (89): ABCA13, AMPD1, ARMC3, ASPN, C6, CCDC80, CD24, CDH2, CDH3, CFH, CHST9, CIMIP1, CLDN1, CLIC6, CLXN, COL14A1, COL15A1, COL1A1, COL1A2, COL3A1, CP, CRISPLD1, CXCL13, CXCL14, CYP24A1, DIO2, DNAH7, DNAH9, DNAI3, DNAI4, DNAI7, DSC3, DZIP3, FAM81B, FANK1, FAP, FNDC1, GEM, GSTA1, HHLA2, HMCN1, HSPA4L, IL13RA2, KLHL13, KRT15, KRT5, LRRC17, LRRC46, LRRIQ1, LRRN1, MMP1, MMP13, MMP7, MNS1, MS4A2, MSMB, MXRA5, NEK10, NELL2, OGN, POSTN, PROM1, PRSS12, PSD3, RGS22, SCGB1A1, SERPIND1, SFRP2, SFRP4, SLAMF7, SLC27A2, SLITRK6, SOX2, SPAG17, SPAG6, SPATA17, SPATA18, SPP1, STOML3, SULF1, SYNPO2, TDO2, THY1, TMEM45A, TMPRSS4, TSPAN1, VCAM1, VSIG1, WDR49

Column: fmolb-08-711239.nxml--DEGs_1
Genes (88): ABCA3, ACVRL1, AFF3, AGER, ANKRD1, BCHE, BTNL9, C6orf118, CA4, CABCOCO1, CACNA2D2, CAPSL, CDH13, CFAP263, CFAP95, CHI3L2, CLCA2, CLEC4E, CNTN3, COL17A1, COMP, CPA3, CPB2, CRTAC1, CSF3R, CTSK, DNAH11, EPHA3, FAM107A, FASN, FCN3, FGF14, FKBP5, FMO5, FPR1, GPR4, GPR87, GPX3, HHIP, HIF3A, HSD17B6, ID1, IGF1, IL18R1, IL18RAP, IL1R2, IL33R, INMT, LRRC32, LTBP1, MDH1B, MGAM, MT1M, NEK11, NPR1, ODAD2, ODAD4, P2RY1, PAPSS2, PEBP4, PGC, PLA2G1B, PLA2G4F, PLLP, PROK2, PTPRB, RP1, S100A12, S100A8, S100A9, SACK1D, SCGB3A1, SERPINB3, SERPINI2, SLC39A8, SLC6A4, SLCO2A1, SLCO4A1, SLN, SMAD6, STK33, SYTL2, TAMALIN, TEKT1, TMEM100, TRIM2, VIPR1, ZBTB16

Column: fmolb-08-711239.nxml--Key_genes
Genes (72): ACVRL1, AFF3, ASPN, BCHE, BTNL9, CA4, CCDC80, CDH13, CDH2, CDH3, CFH, CLDN1, COL14A1, COL15A1, COL17A1, COL1A1, COL1A2, COL3A1, COMP, CPA3, CRTAC1, CTSK, CXCL14, DIO2, EPHA3, FAM107A, FAP, FASN, FCN3, FMO5, FNDC1, GEM, GPX3, HIF3A, HMCN1, ID1, IGF1, IL13RA2, INMT, LRRC17, LRRC32, LTBP1, MMP1, MMP7, MS4A2, MXRA5, NPR1, OGN, P2RY1, PAPSS2, PLLP, POSTN, PSD3, PTPRB, SACK1D, SERPIND1, SFRP2, SFRP4, SLC6A4, SLCO2A1, SLN, SMAD6, SPP1, SULF1, SYNPO2, SYTL2, TAMALIN, THY1, TMEM100, VCAM1, VIPR1, ZBTB16
